Paper: PMC3898982
Source: Rummagene, which extracts columns of genes from supplementary tables. Genes are given as human symbols even where the study used another organism, and not in the table's order.

Column: pone.0085249.s008.docx-0-CCP-7
Caption: Table S12 in **File S8**  CCP genes in five refined signatures (Table S12). Signatures are denoted by the number of CCP genes.(DOCX)  Click here for additional data file
Genes (7): PRC1, PCLAF, TOP2A, PTTG1, BIRC5, CDCA8, TK1

Column: pone.0085249.s008.docx-0-CCP-10
Caption: Table S12 in **File S8**  CCP genes in five refined signatures (Table S12). Signatures are denoted by the number of CCP genes.(DOCX)  Click here for additional data file
Genes (10): CEP55, PRC1, TK1, NUSAP1, CDCA8, BIRC5, PTTG1, BUB1B, PCLAF, DLGAP5

Column: pone.0085249.s008.docx-0-CCP-12
Caption: Table S12 in **File S8**  CCP genes in five refined signatures (Table S12). Signatures are denoted by the number of CCP genes.(DOCX)  Click here for additional data file
Genes (11): TOP2A, CDC20, FOXM1, NUSAP1, PTTG1, CDCA8, BIRC5, KIF11, CENPF, BUB1B, TK1

Column: pone.0085249.s008.docx-0-CCP-15
Caption: Table S12 in **File S8**  CCP genes in five refined signatures (Table S12). Signatures are denoted by the number of CCP genes.(DOCX)  Click here for additional data file
Genes (15): ASF1B, DTL, DLGAP5, RAD51, PCLAF, PRC1, CDKN3, MCM10, RRM2, KIF20A, CENPM, ORC6, RAD54L, ASPM, SKA1

Column: pone.0085249.s007.xls-BL_signatures-CNUH
Caption: Prognostic bladder progression and lung adenocarcinoma survival gene signatures used in the adjustment analysis (Table S11) (Excel XLSX file). (XLS)  Click here for additional data file
Genes (10): PFKFB4, MTAP, HMOX1, PPP1R14C, COCH, S100A8, CLMB, CELSR3, DSC3, KIF1A

Column: pone.0085249.s007.xls-BL_signatures-Dyrskjot
Caption: Prognostic bladder progression and lung adenocarcinoma survival gene signatures used in the adjustment analysis (Table S11) (Excel XLSX file). (XLS)  Click here for additional data file
Genes (72): PLA2G2F, TAF7, NCKAP1, PAMR1, UBB, IGF2, NSG1, EIF1AX, ARIH1, MCM7, PLXND1, LAMTOR3, COBLL1, SORL1, SMAD5, CDC50B, UGT1A6, ALOX5, RTN4, CXADR, GLUL, TANC2, MRE11, MBNL2, AP5M1, CYFIP1, FOXJ3, MACF1, MAN2A1, RNF139, CDC20, ATRX, PRXL2A, BIRC6, CYB5R2, CCND1, PLBD1, MAT2B, CDC25B, COL4A2, FGFR3, BMPR2, GALNT1, NRG1, ADAM10, SF3B1, CAST, CD46, MARCKS, SMARCA4, CATSPER2, SERPINB5, RAD51B, SALL4, PLK1, FAT1, AURKB, PARP14, TMEM59, FXR1, UBE2S, PILRB, PIF1, OAZ1, VPS35, CHUK, MAST2, EFR3A, PHKA2, BIRC5, GNAL, FBXL5

Column: pone.0085249.s007.xls-BL_signatures-Lindgren
Caption: Prognostic bladder progression and lung adenocarcinoma survival gene signatures used in the adjustment analysis (Table S11) (Excel XLSX file). (XLS)  Click here for additional data file
Genes (96): APOLD1, WFS1, CELF1, LRRFIP1, CDK2, PRMT2, UQCRC1, ELOVL5, PTDSS1, GALNT12, PPA2, ZNF107, ZNF436, SF3B1, MAPKAPK3, AVEN, SLC5A6, TRIM11, ZNF385A, KRT13, TRIM29, VDAC2, RPS6KA4, ATP5F1D, LRIF1, ABR, CSTPP1, SLC11A2, LZTS2, ZNF146, CHUK, GFRA1, B3GALNT2, GYS1, ZNF266, RACK1, VBP1, RBM15B, TMEM9B, ACP2, COX4I1, TOLLIP, CAND1, CD58, ARHGAP1, CTSH, CDCA7, CLTC, FYCO1, ZDHHC3, UVSSA, SOX9, ACSL3, BCL10, SIPA1L1, EIF3G, SELENBP1, SMARCA4, OXA1L, FUCA1, PPL, EEF2, RAI14, FNBP4, CENPU, MGST2, NPDC1, CCNA2, USP4, NCAPG2, CRY1, SENP5, CRTAP, ACSL1, RPS15A, WASHC4, ABLIM1, PDLIM5, ISOC2, ARL2, IFI35, TMEM44, ARHGDIB, ARHGEF6, EXOSC7, DCPS, CHD6, PNMA1, TOPBP1, FOXF2, GSTM4, HMGCS1, NUCB2, CSPP1, MCM8, ATAD2

Column: pone.0085249.s007.xls-BL_signatures-Wang
Caption: Prognostic bladder progression and lung adenocarcinoma survival gene signatures used in the adjustment analysis (Table S11) (Excel XLSX file). (XLS)  Click here for additional data file
Genes (11): DYNLRB1, UBC, PAIP2, PTK6, GSTM4, SERPINA1, FABP4, MGMT, ITGB3BP, HDAC1, TPX2

Column: pone.0085249.s007.xls-LA_signatures-Bianchi
Caption: Prognostic bladder progression and lung adenocarcinoma survival gene signatures used in the adjustment analysis (Table S11) (Excel XLSX file). (XLS)  Click here for additional data file
Genes (10): MCM6, SF3B1, RRM2, E2F4, HSPG2, NUDCD1, HOXB7, SERPINB5, E2F1, SCGB3A1

Column: pone.0085249.s007.xls-LA_signatures-MethodC
Caption: Prognostic bladder progression and lung adenocarcinoma survival gene signatures used in the adjustment analysis (Table S11) (Excel XLSX file). (XLS)  Click here for additional data file
Genes (23): CDC6, STEAP1, DMD, CHEK1, S100A8, HLF, ABAT, CPQ, MAOA, INPP5B, BCAM, RRP15, GNG7, RBPMS, HMGA2, DLC1, PITX1, STXBP1, PPP2R1B, EPHX2, EPOR, ANKHD1, ADCY9

Column: pone.0085249.s007.xls-LA_signatures-MethodD
Caption: Prognostic bladder progression and lung adenocarcinoma survival gene signatures used in the adjustment analysis (Table S11) (Excel XLSX file). (XLS)  Click here for additional data file
Genes (35): HLF, FOXE3, SLC2A1, ST3GAL6, EPOR, STC2, CADM1, ATP11A, ST6GAL1, INPP5B, S100A8, CLCC1, CNKSR1, HMGA2, RBPMS, MACF1, LRIG1, TMPRSS11E, DMD, MUC5AC, RHOBTB2, PARM1, PPP2R1B, FOSL1, DLC1, SBF1, LTBP3, CPQ, MAOA, NDNF, CYP2B6, ADCY9, COL4A3, C4B, ABAT

Column: pone.0085249.s007.xls-LA_signatures-MethodF
Caption: Prognostic bladder progression and lung adenocarcinoma survival gene signatures used in the adjustment analysis (Table S11) (Excel XLSX file). (XLS)  Click here for additional data file
Genes (36): LRRC31, GCLM, PCDHA3, WLS, PDXK, NHERF2, TMC5, WDR12, TUBA1A, DNALI1, CEP76, CACNA1D, COL9A2, TUBB2A, EXOSC8, INHA, TCP1, SLCO4A1, FCGBP, SIK1, ABAT, TLE4, IL10, RFC3, CTSV, BRCA2, SORL1, ENPP4, DNAJB4, LYPD3, UQCRFS1, ENTREP1, PRPF31, FOSL2, TPPP3, ABCC6

Column: pone.0085249.s007.xls-LA_signatures-MethodG
Caption: Prognostic bladder progression and lung adenocarcinoma survival gene signatures used in the adjustment analysis (Table S11) (Excel XLSX file). (XLS)  Click here for additional data file
Genes (36): C4B, RRM1, FOSL2, TBL1X, SC5D, PDCD4, RAB28, DYNC2I1, STC1, SAFB2, CAMKMT, SPAG9, EDIL3, SCAMP1, LIN7C, STX16, SMURF1, ITGA4, CAPRIN1, EVL, PSTPIP1, MIA2, CAMK1G, CENPI, PGK1, HTATSF1, CUL4B, DEPDC1, ABAT, FGF18, MFNG, CHIT1, ST6GAL1, CD27, ARID5A, LMAN1

Column: pone.0085249.s007.xls-LA_signatures-MethodH
Caption: Prognostic bladder progression and lung adenocarcinoma survival gene signatures used in the adjustment analysis (Table S11) (Excel XLSX file). (XLS)  Click here for additional data file
Genes (247): MYO5C, EZH2, PTTG1, YIPF6, ASPM, SLC16A4, TOPBP1, LMNB2, CDC25A, CDC6, XPC, PARPBP, MRE11, KLHL7, PSRC1, GINS1, TUBA3C, SHCBP1, UBE2I, AURKA, RBL1, UBL3, RFC3, ACTL6A, UBE2S, PSMC3IP, BUB1, FOXM1, KIF2C, CDC7, DDX39A, SNRPA1, MCM4, SPC25, KNTC1, NEK2, PBK, POLD1, PHTF2, SNRPF, RACGAP1, HDAC2, TROAP, KIF23, RPL15, E2F1, CCNB1, HLTF, PSME2, PRC1, FIRRM, MMD, TUBA1C, LSM5, CCT5, DNMT1, CDKN3, RFC5, FEN1, HELLS, PPM1G, FBXO3, DSCC1, KIF2A, RECQL4, TTF2, STMN1, HMMR, NCAPG2, HPRT1, MCM6, PRIM1, ASF1B, HNRNPDL, HMGB2, KIFC1, ANGEL2, DONSON, SNRPA, E2F8, NFATC3, RANBP1, CKS2, TEDC2, CSE1L, GPR19, KPNA2, CCNE2, TOP2A, WDHD1, DEK, SAP18, CCPG1, RRM1, BRIP1, TACC3, ATAD2, RNASEH2A, TMPO, NUDT1, CENPE, TRIM8, DSN1, YEATS2, ACACB, MLYCD, TMEM87A, SNRPG, LIG1, MTHFD2, PSME4, CDC45, BUB1B, ERCC6L, RBL2, NCAPD2, H2AX, CRBN, TK1, ATP13A3, CDC25C, MCM10, NCAPG, KIF4A, MCM7, RFC2, CKAP2, SMC2, ILF3, BIRC5, FBXO5, CENPA, MAD2L1, HAUS6, TPX2, CENPI, PCNA, TRIP13, KIF20A, PHKB, CRYL1, NUP210, ECT2, RIF1, DBF4, AURKB, TYMS, CEP55, ITCH, KIF15, DDX11, HJURP, CENPF, PRMT2, IGBP1, R3HDM1, NUSAP1, TUBA1B, NEMP1, KIF18A, MCM2, PCLAF, DCK, UBE2C, KIF11, FAM8A1, SKA1, E2F3, GAPDH, TIMELESS, PARP2, U2AF2, RRM2, H2AZ1, SNRPB, RAD54L, MSH6, TDRD3, GRB2, MRPL11, TUBB, CHAF1A, CCNA2, NSD2, BRCA2, CDT1, RNF31, NUP205, ZEB2, GABARAPL2, LMF1, NDC1, MKI67, MCM3, MYBL2, ESPL1, DTYMK, WASF1, CKAP5, SENP5, RECQL, HNRNPR, CDCA8, NDC80, CAD, CDC20, DTL, HSPA1A, CENPU, MELK, PLK4, GMPS, CDCA3, NUP62, MCM5, CKS1B, SPAG5, ARHGAP11A, C1orf54, GCFC2, DEPDC1, TEX30, RAD51AP1, DLGAP5, GTSE1, TTK, RNASEH1, KIF14, DNAJC9, PRMT1, FYCO1, RPL39L, FANCI, DKC1, SCAF11, NCAPH, RFC4, HMGA1, LMNB1, VRK1, NUP155, CHEK1, BLM, ORC1, CBX3, ABI2, ZWINT

Column: pone.0085249.s007.xls-LA_signatures-Kadara
Caption: Prognostic bladder progression and lung adenocarcinoma survival gene signatures used in the adjustment analysis (Table S11) (Excel XLSX file). (XLS)  Click here for additional data file
Genes (5): MCM2, MCM6, UBE2C, TPX2, FEN1

Column: pone.0085249.s007.xls-LA_signatures-Onaitis
Caption: Prognostic bladder progression and lung adenocarcinoma survival gene signatures used in the adjustment analysis (Table S11) (Excel XLSX file). (XLS)  Click here for additional data file
Genes (10): ERAP1, CTSH, JUN, SMAGP, CD74, C1orf116, FOSB, PTGDS, CEBPA, SFTPC

Column: pone.0085249.s007.xls-LA_signatures-Son
Caption: Prognostic bladder progression and lung adenocarcinoma survival gene signatures used in the adjustment analysis (Table S11) (Excel XLSX file). (XLS)  Click here for additional data file
Genes (18): GALNT14, CCL19, MMP7, POU2AF1, IFI44, GSTA1, TCN1, PKIB, SLC39A8, BST2, SLC1A7, POSTN, PTGDS, SLC1A1, PLAU, CALB1, GALNT6, AHNAK2

Column: pone.0085249.s007.xls-LA_signatures-Tomida
Caption: Prognostic bladder progression and lung adenocarcinoma survival gene signatures used in the adjustment analysis (Table S11) (Excel XLSX file). (XLS)  Click here for additional data file
Genes (56): TM2D2, SMARCE1, VBP1, ARMC8, RNF170, ZBTB9, COIL, PICALM, STEEP1, RANBP9, HIKESHI, PRP4K, FIP1L1, C6orf62, PGRMC1, FARSB, UBE2V2, PSMD10, NOL11, UBE2W, PSMD12, CACYBP, TIPRL, EIF2S1, IFT52, LIME1, BRWD1, MTERF3, TADA2A, RBM34, VDAC3, RPP40, CKAP5, HNMT, STK38, SRP9, ELF5, METTL2A, PIGU, ZNF525, GOLGA7, RIOK1, OR11A1, EIF2S2, HNRNPH3, COL9A1, E2F6, ZBTB33, SEC22A, HSD17B12, UBE2Q2, UMPS, PDCL3, API5, RBMX, TMEM14B
